Paper: PMC12404796
Source: Rummagene, which extracts columns of genes from supplementary tables. Genes are given as human symbols even where the study used another organism, and not in the table's order.

Column: 10-1055-s-0044-1791947.nxml-Table_5-Affected_gene
Genes (12): ACTA2, COL3A1, FBN1, MYH11, MYLK, NOTCH1, NOTCH3, PRKG1, SMAD3, SMAD6, TGFB2, TGFBR1
